Paper: PMC11556200
Gene lists read by software from the paper's tables and supplementary files (Rummagene). Names were converted to human gene symbols, whatever the organism studied; row order is not kept.

Column: 12864_2024_10972_MOESM1_ESM.xlsx-VLOOKUP-Unnamed_8; 12864_2024_10972_MOESM1_ESM.xlsx-整理-Unnamed_8
Genes (993): STIP1 NCEH1 AP3D1 MRPS25 JUN CEP112 TPD52L2 SRSF4 FBXL20 UBFD1 NDUFA10 ZC3H15 PGRMC1 DYNC1H1 RDH11 SLC25A16 OSGIN2 PPP6R3 DRD5 NKX6-2 NIPBL CUL1 FZD5 SPRED2 CLPP RAB8A TRNT1 NMT2 PTPN23 DMBT1 MTERF3 CNOT1 TMPRSS11D OFD1 NWD1 HMX1 MOSPD2 ATE1 GLI3 SEC24C RAB33B RPS6KC1 NOP2 CEP295 BCO2 PPP1R16A HDGFL3 CCDC150 PSMC4 VPS13B PGM2 PDSS1 RAB9A SPATA4 CHST11 YKT6 PHACTR4 RXRG DCPS RPL5 FYCO1 PNKD CLP1 DEPTOR DNAAF5 MEF2C SMN1 PQBP1 VPS37B ABL1 RABGGTB MEAF6 ADK YY1 MINDY2 FBXO5 SMARCC2 SETDB1 PTPN11 NUP88 DUOX1 MVK POLR2J ALG2 ZMYM1 CAMSAP1 RHOBTB2 HPS5 SF1 HERC2 AQP2 CHRNA9 ZFY NOTCH2 PAX2 RHPN2 ZMYM3 TMEM164 SEPTIN11 SRP19 GOLGA4 RUBCN ACOT8 TOR1A PHF3 MRPL20 ZMAT5 SLC46A3 TEF NAA15 TREX1 DRC5 GRM7 BRCA1 MYO3A EXT2 DRAM2 APEH BRD7 MEAK7 TTN LEKR1 MYORG RANBP1 ABHD4 SOCS7 ALG5 NDUFB3 KATNB1 CCKAR LGSN H1-4 ZNF862 BPTF SNIP1 SLC16A7 PSMD5 ERG HEATR4 GGCT LACTB SIRT1 HS2ST1 TRAPPC5 FOXN3 BARHL2 ALOX5 SKOR2 METTL18 CCDC148 MTF1 ARL4A RABGEF1 DDX43 DOK2 NXT1 ADAP1 CENPK PPCS PC EHBP1 EXD3 ZNFX1 NDOR1 CFAP210 DNAJA1 LIAT1 KLHL28 STRIP1 MMP1 SDK2 PROKR2 UBTF CDC5L ADCY5 B3GNT2 GSK3B DTWD2 PHF12 RGMA IQSEC1 ECHDC1 MCAT SRSF2 CRYAA KMT2D GLYCTK MRPL35 FAM184A LZTR1 TMEM131 MAP3K2 PARD6G CTSB HHIPL1 DNAI3 BOLA3 POLR3B NPLOC4 GNL2 CALR MGAT5 AP1M1 UBE2J2 SNX12 TEP1 IRX4 PHETA1 TRIM2 POLG ABCA1 FLNA BRD2 SDF2 ARHGAP24 SYAP1 CACTIN CRAT BTBD2 SUPT5H RPL35 SLCO5A1 VCPIP1 EIF2S2 GPR84 SPG11 GLB1 PWP1 PDIA4 AKAP17A TICRR RASD1 AK7 PPIL2 PCSK5 TOP2B KDM4C TMEM115 ST6GALNAC5 MTMR14 U2SURP SLC22A13 GATA2 GGT1 SUPT6H KIF4B AK6 CNKSR2 RPL26 TXN RANGAP1 EPS15L1 BMPR2 COG2 HPRT1 HUWE1 CDKL2 GMPR DOCK7 MYO6 PTPDC1 YEATS4 RAB14 CEP63 ARL6IP4 ENPEP RPGR SULT1B1 PRODH CERS1 TMEM231 ATG4D PSMD1 ITGA8 AK9 DCLK3 SLF1 HAPSTR1 GRM3 BAZ2B TEFM PTPN4 LDLR MOK TTC14 HINFP PSKH1 PRICKLE2 CLNS1A NTNG1 DENND4A ODC1 DCDC2 UBE2Q1 UBE4A NSMCE3 PRP4K RTN4IP1 ADCK2 PTPN13 ZFAND6 ANKLE2 PHF13 CRY1 POFUT3 SYNJ2BP RNF11 DNAJC21 ATG3 NUDT2 CSKMT TSC2 CRYAB COPE PIK3R1 CACNA2D4 TRAF5 MRAS CHST15 PFDN2 PRR5L CNOT11 CNTN5 FADS6 BAHCC1 CENPC AMBRA1 EEF1B2 SEC61B VCP AKAP10 ZEB1 RNF180 MMP10 CCDC88C KANSL2 C19orf47 POP1 CHMP7 CLK2 RABGGTA THOC1 RAB21 XRN1 GABARAPL2 BUB3 PRKX PRMT9 TMCO4 CCDC9 DNAAF4 TCERG1 AGPAT3 SPMIP4 LMNB1 ANKRD7 TASOR FRMPD4 ADGRG6 DHX8 TENT4B MYO7A ATG5 FBXW7 CPPED1 ZNF236 HEXIM2 UQCRC2 FOXF1 GTF2A1 ARRB1 LMAN2 SDR16C5 RBM28 PEX14 HSPA9 GSTCD ZMYND8 NSRP1 AGFG2 SNX25 TDRD1 AGBL2 R3HDM4 PRKAB1 MAP1B GALNT7 TGM1 SLC5A12 TMEM167A RPS5 ARL3 DCAF11 ST13 KAT5 MATR3 ARID4B SCX CFAP45 RRP12 WNK2 DCLK1 RASGRF2 FMO5 ARHGAP6 RSPRY1 SUPV3L1 PSMD8 TRIM33 OBI1 HDAC1 NPNT LEO1 RAC1 RIBC1 NCOA2 RAB5B MNX1 TLN2 HMGXB4 UGT2B4 CHRNG HS3ST5 ADGRG4 CINP CRIM1 SLC35G1 LRRFIP2 HELZ MAP4K4 RFWD3 CSNK2A1 FEM1B PSMD7 SEPTIN7 PCMTD1 B3GALT1 ZMYND11 RPL14 COPS6 STT3B RRH DMD FBXO22 MSTN PUS7 SIRT3 LRRC23 DCLRE1A HELZ2 DRGX CYP2U1 CHRNA10 CHRNA3 UBE2H RNF167 SDF4 MIPEP MDC1 NNT PSPC1 SNW1 WDR46 TNFAIP1 SGSH R3HDM1 ESYT2 ZBED8L CREBRF KIF16B RNF19A NCAM2 JHY ADAM10 XIAP SLC39A9 MAPKAPK2 NAB1 ZSWIM8 AJM1 TMEM144 STARD7 OSBPL9 TTC3 DPAGT1 PHIP GRB14 SLC25A46 DGKD FOCAD SNRNP48 DNAJA2 MYO10 WLS NPR1 COL4A5 SZT2 OPN4 MED19 EXTL3 ZFYVE19 FAM193A TRIM56 MED22 TTLL13 ANKRD12 ECI2 USP10 HTR2A BOD1L1 MRM3 WFDC1 DDI2 RAB35 DNAJC2 UGGT1 PPP4R1 TMPRSS15 ELMO1 DENND5B SLC19A3 TAB1 LCLAT1 DDX3X RBM12 HLCS CWC25 CORO2A PLIN2 EPHA5 HOXA3 VMA12 HNRNPK TARS1 CHD1 CFDP1 CWF19L2 HSPA8 NUDT12 ELAVL2 RNF4 PDPK1 DERL1 SSTR2 CAPSL WDR81 CCDC51 PRPF38A FAABTP WSCD1 TBC1D25 PSMG2 SRP54 MBD4 SLC35F2 WDR41 SUCLA2 FRAS1 DCTD MTRR DYSF PLA2G7 MAT2A DRG2 ENKUR RASGRF1 SRSF6 PATL1 METTL24 CBX7 KRIT1 HTRA2 FUT6 AXDND1 ADAR PARP4 ETFB PIAS3 ANKHD1 DSEL KLF6 RPS6KA5 FUT3 DDX50 HNRNPH1 CHPF INO80E UBE2G1 RGS12 SEC13 RPL10A PDXK PRSS12 SNRNP200 SF3B1 APLF XRCC4 EXD2 METAP2 SMAD4 TJP1 TSEN15 TBCC TP53I11 PSMC3 CEP85 P4HTM MFGE8 WDFY2 COX19 HS6ST2 ERCC6 PPIL4 C9orf72 TOP1 AMPD2 CASK KNDC1 SLC2A13 TUT4 IP6K1 SMAD3 TES MCRS1 DNAJB11 ZNF622 TRPC4 CROCC EXOC5 RBM25 USP7 CCDC93 UBXN4 EDF1 ADSL NCOA6 DCAF4 ZER1 RHO RASL10A SLC31A2 NDUFA9 CTDSP1 FBF1 PLXDC2 WBP11 GCNT2 PRPF6 BCKDK PAXIP1 PNPO EIF4B TSNAXIP1 NDUFB5 COPA YWHAB PIGO PKD1L2 ABAT TMCC2 GALNT11 CNOT6L RAD21 FOXJ3 MSL2 TMX1 SLC26A6 XPO5 PLOD1 NXF1 OLA1 NUP37 SEC62 BTRC SFMBT2 PNN LIN7C ACSL4 ANKRD63 SCARB1 NAA25 FAAH RAP2C PRPF38B SRP14 EP300 PPM1K MESD CHRM1 GOSR1 SCP2 PRKAB2 CLIC1 SETD3 ASH1L HTATSF1 TEX261 TBX3 AOPEP PDSS2 ADCY9 FRMD3 AHSA1 CD163 VWA5B1 MOB1B ITPK1 KIAA2012 MSL1 SIAH1 DHPS POP5 NELFB LCMT2 TMEM59 ANKRD13B FBXL14 WDSUB1 EHMT2 FAM20C SPATA1 BAP1 STRN3 SPG21 FKBP8 KLF2 BIRC2 RRM2 TUBA3C ATAD2 UBXN6 PEX13 SAFB2 ZNF318 CCDC112 GTPBP10 ADGRG2 GRK5 METTL25 SDK1 ZDHHC3 DAPK1 USP47 DYNLT2B ABHD16A FHAD1 GBA2 TMEM243 CEP131 FGFRL1 PDF RRAS2 PDIA3 IRF8 LENG1 COLGALT2 SREBF1 PCM1 PKN2 TRAPPC3 WDR20 RAB2A TRIM9 TRIP11 REV1 TLK1 EDRF1 NDUFA11 TIMM44 SRPK1 QRSL1 ANKIB1 ERCC1 PBX3 RAB1A INTS13 SPAG7 DCAF7 RUSC2 RIDA RCCD1 FLCN EMSY DDX23 BICRA NUP42 E2F7 SLC4A1AP TRHR NUP50 CHMP5 DYNC2I1 GAL3ST1 DNAJB4 MRPL12 UBLCP1 RSF1 WAPL PSMD14 TMEM53 UBN2 CCDC6 SMCR8 ESS2 HMCN1 ADGRG7 GAPVD1 RPL10L SHPRH TTC31 RBM39 FAM194C POLR2A IVNS1ABP CCKBR NME8 TGFBR2 CNOT4 SPRY2 LDAH DAAM2 CCNT2 TRAF4 MAST2 SLC35A2 HACL1 TNS1 TBC1D23 THBS1 STK17A RAD52 CFAP44 AIF1L UBE2R2 SAMD13 SLC5A8 PTH1R CUL5 MTSS1 DPP9 SLC29A1 NXPE3 MAP1LC3C OTOL1 MRC1 MTAP PRXL2B MTF2 AKTIP NAPEPLD HERC1 SF3B4 CFAP57 TTC5 DRC10 THSD1 PCYOX1 RBMX CNGA2 ZNF532 GDPGP1 CENPM C1GALT1 DNAJB13 EIF2AK1 CLIP1 ZFP36L1 NDUFA12 PDZD7 TSC1 PSMB3 MSL3 EHD1 OPA1 TARDBP CUBN RPS24 PZP FKBP15 MAPK8 ALKBH4 SOD2 TRAPPC8 FAM8A1 TMED5 BRPF1 ARHGEF4 HDDC2 NOC2L SH3PXD2B XPOT SPEF2 BCHE SRSF12 F7 SCAMP1 RDX FNIP1 RTF1 SAP18 ATRX WDR18 MDH1B MMACHC NFKB1 IQUB NSD2 GRIA2 CCT8 CEBPG CUL4A PPP1R8 NTHL1 PDE4B RASSF1 DRC11 GRAMD1B RSPH4A CDK4 TNFAIP3 FBXO6 HS3ST4 TRABD NEURL2 RIOK1 ZFYVE1 RABL2A KMT2A PXYLP1 ANKRD60 DUS1L BLOC1S6 FBXO28 RPRD2 SYP RAB39B SEC16A HIPK2 ARID3A HCCS CFAP43 NFYC EIF5B TPR BAHD1 TBC1D22B SEC63 SLC38A10 GNL3L HSPA5 MYO1E NVL ACVR1 RFK NHERF2 WNT3A PFDN4 ISX SP3 SLC34A2 RCC1L NDUFB9 SRPK2 EFL1 UBE2Z WASHC1 TARBP1 PIGG CPD ADCY3 SCYL2 ABCG4 CDC73 FMO2 NHS CLCA4 WDR33 DUSP16 PSMD3 GCC1 PTPRD SMAD6 GNA13 KDM5A ANKS1B HNRNPA1 NOP56 DDX4 RSPH3 EVI5L CSNK1A1 CEP128 CASP3
